Paper: PMC2676325
Source: Rummagene, which extracts columns of genes from supplementary tables. Genes are given as human symbols even where the study used another organism, and not in the table's order.

Column: GRP2009-591704.nxml--Haplotype
Caption: **Table 6**  Haplotype analysis of three-SNP TNFRSF1B haplotype in IBD status in New Zealand IBD patients and CaucasiansThree SNPs TNFRSF1B region (rs1061622, rs1061624, rs3397)GACGATGGCGGTTACTATTGCTGT
Genes (5): TAT, GGCT, TGM2, GLYAT, GLS
